Source: Rummagene, which extracts columns of genes from supplementary tables. Genes are given as human symbols even where the study used another organism, and not in the table's order.

Genes (64): A2M, ACLY, ALDOA, ANXA1, ANXA2, APOA4, ATG3, ATP5F1A, ATRN, BROX, CAND1, CAPZA1, CCT3, CCT4, CCT6A, CCT7, CD59, CLIC1, CLU, CSE1L, CSTB, CTSA, CTSD, DEFA3, DNAJA2, FABP5, FASN, FLNB, GGH, GNAS, GNG12, HSP90AA1, HSP90AB1, ICAM1, ITGB1, KPNB1, LAP3, MVP, MYH9, MYOF, NCSTN, PARK7, PSAP, PSMA1, PSMB1, PSMB5, PSMD11, PSMD2, PSMD3, RPS9, S100A11, SERPINA1, SERPINA3, SERPINC1, TCP1, TPI1, UGP2, UQCRC2, VCP, VDAC1, VDAC2, VPS4A, YKT6, YWHAE
Column: 41416_2023_Article_2548.nxml-Table_2-Gene_Name

Genes (99): A2M, ACLY, ACTB, ACTG1, ACTN4, AHCY, ALB, ALDOA, ANXA1, ANXA11, ANXA2, ANXA4, ANXA5, ANXA6, ARF1, ATP1A1, BSG, CCT2, CCT3, CCT5, CD63, CD81, CDC42, CFL1, CLIC1, CLTC, EEF1A1, EEF2, EHD4, ENO1, EZR, FASN, FLNA, FLOT1, FN1, GAPDH, GDI2, GNAI2, GNAS, GNB1, GNB2, GSN, H4C1, H4C14, H4C2, HSP90AA1, HSP90AB1, HSPA1A, HSPA5, HSPA8, ITGA6, ITGB1, KPNB1, LAMP2, LDHA, LDHB, LGALS3BP, MFGE8, MSN, PDCD6IP, PFN1, PGK1, PKM, PPIA, PRDX1, PRDX2, PTGFRN, RAB14, RAB1A, RAB5A, RAB5B, RAB5C, RAB7A, RAB8A, RAC1, RAN, RAP1B, RHOA, SDCBP, SLC16A1, SLC3A2, STOM, TCP1, TFRC, THBS1, TKT, TPI1, TSG101, TUBA1A, TUBA1B, TUBA1C, UBA1, VCP, YWHAB, YWHAE, YWHAG, YWHAH, YWHAQ, YWHAZ
Column: 41416_2023_2548_MOESM2_ESM.xlsx-Supplementary_Table_2-Unnamed_55

Genes (1677): A1BG, A2M, AAK1, AARS1, AASDHPPT, ABAT, ABCB1, ABCD4, ABCE1, ABHD14B, ABR, ACAA2, ACADM, ACAT1, ACAT2, ACE, ACLY, ACO1, ACO2, ACOT1, ACP2, ACSL1, ACSL4, ACSS2, ACTB, ACTBL2, ACTG1, ACTN1, ACTN4, ACTR1A, ACTR1B, ACTR2, ACTR3, ACY1, ADAM10, ADAM9, ADD1, ADD3, ADGRG1, ADH1C, ADH5, ADIRF, ADPRS, AFDN, AFM, AGRN, AGT, AHCY, AHCYL1, AHNAK, AHNAK2, AHSG, AIDA, AIF1L, AIMP2, AK1, AK2, AKAP12, AKAP13, AKAP9, AKR1A1, AKR1B1, AKT1, ALAD, ALB, ALCAM, ALDH1A1, ALDH1L1, ALDH2, ALDH3A2, ALDH3B1, ALDH4A1, ALDH6A1, ALDH7A1, ALDH9A1, ALDOA, ALDOC, ALPL, AMBP, AMPD2, ANK1, ANK3, ANKFY1, ANO6, ANO8, ANPEP, ANXA1, ANXA11, ANXA2, ANXA3, ANXA4, ANXA5, ANXA6, ANXA7, AP1B1, AP1G1, AP2A1, AP2A2, AP2B1, AP2M1, AP3B1, AP3D1, APCS, APEH, APLP2, APOA1, APOA2, APOA4, APOB, APOC3, APOD, APOE, APOL2, APP, APPL1, APPL2, APRT, AQP1, ARAP1, ARCN1, ARF3, ARF4, ARF5, ARF6, ARFGEF2, ARHGAP1, ARHGAP12, ARHGAP18, ARHGAP35, ARHGAP4, ARHGDIA, ARHGDIB, ARHGEF37, ARL15, ARL2, ARL3, ARL6, ARL8A, ARL8B, ARPC1A, ARPC1B, ARPC2, ARPC3, ARPC4, ARPIN, ARRDC1, ARSA, ARSB, ARSF, ASAH1, ASL, ASMTL, ASS1, ASTN2, ATG3, ATIC, ATP13A3, ATP1A1, ATP1A2, ATP1A3, ATP1B1, ATP2A2, ATP2B1, ATP2B4, ATP5F1A, ATP5F1B, ATP5F1C, ATP6AP1, ATP6AP2, ATP6V0A1, ATP6V0C, ATP6V0D1, ATP6V1A, ATP6V1B2, ATP6V1C1, ATP6V1D, ATP6V1E1, ATP6V1F, ATP6V1G1, ATP6V1H, ATP7A, ATP9A, ATRN, AZGP1, B2M, B3GALT6, B4GALT1, B4GAT1, BAG5, BAIAP2, BAIAP2L1, BASP1, BAX, BBOX1, BCAM, BCAP31, BCAS1, BCLAF1, BCR, BDH2, BGN, BID, BIN1, BKGD, BLMH, BLVRA, BLVRB, BOLA2, BPGM, BPNT1, BPTF, BRIX1, BRK1, BROX, BST1, BST2, BTD, BZW1, BZW2, C3, C5, C7, C9, CA1, CA2, CA4, CAB39, CAB39L, CACNA2D1, CACYBP, CAD, CADM4, CALB1, CALD1, CALM3, CALR, CALU, CAND1, CANX, CAP1, CAPG, CAPN1, CAPN2, CAPN5, CAPN7, CAPNS1, CAPS, CAPZA1, CAPZA2, CAPZB, CARMIL1, CARS1, CAT, CBR1, CC2D1A, CCDC6, CCDC93, CCM2, CCNY, CCS, CCT2, CCT3, CCT4, CCT5, CCT6A, CCT7, CCT8, CD14, CD151, CD276, CD2AP, CD44, CD46, CD47, CD55, CD58, CD59, CD63, CD74, CD81, CD9, CD99, CDC37, CDC42, CDC42BPB, CDC50A, CDH11, CDH8, CDK12, CDK18, CEACAM1, CEACAM6, CEMIP2, CETP, CFB, CFH, CFI, CFL1, CFL2, CHGB, CHL1, CHMP1A, CHMP1B, CHMP2A, CHMP2B, CHMP3, CHMP4A, CHMP4B, CHMP5, CHMP6, CHP1, CIAPIN1, CIB1, CKAP5, CKB, CLCN3, CLCN7, CLDN10, CLEC3B, CLIC1, CLIC4, CLIP1, CLMN, CLN3, CLSPN, CLTC, CLU, CLUH, CMBL, CMPK1, CMTM7, CNBP, CNDP2, CNN3, CNOT12, CNP, CNTN1, COA7, COASY, COL18A1, COL1A1, COL1A2, COL3A1, COL4A1, COL4A2, COL6A1, COL6A3, COMT, COPA, COPB1, COPB2, CORO1B, CORO1C, COTL1, COX4I1, COX5A, CP, CPD, CPM, CPN2, CPNE1, CPNE3, CPNE5, CPNE8, CPPED1, CPVL, CR1, CRABP2, CRB2, CRIP2, CRK, CRKL, CRYAB, CRYL1, CRYM, CRYZ, CRYZL1, CS, CSDE1, CSE1L, CSK, CSNK1A1, CSNK1G1, CSNK2A1, CSPG4, CSRP1, CSRP2, CST3, CSTB, CTNNA1, CTNND1, CTPS2, CTSA, CTSB, CTSC, CTSD, CTSG, CTSZ, CTTN, CUL2, CUL3, CUL5, CXADR, CYBRD1, CYCS, CYFIP1, CYFIP2, CYRIB, DAB2, DAG1, DARS1, DBI, DBNL, DCD, DCTN1, DCTN2, DCTN4, DCXR, DDAH1, DDAH2, DDB1, DDR1, DDT, DDX17, DDX5, DEFA3, DENR, DERPC, DHX15, DHX30, DHX8, DHX9, DIAPH1, DIP2A, DIP2B, DIP2C, DLAT, DLD, DLST, DMXL1, DMXL2, DNAJA1, DNAJA2, DNAJB1, DNAJB2, DNAJC13, DNAJC5, DNAJC7, DNM1L, DNM2, DNPEP, DNPH1, DOCK1, DOCK10, DOCK7, DOCK9, DPEP1, DPP3, DPP4, DPP6, DPP7, DPP9, DPYSL2, DPYSL3, DSP, DST, DSTN, DTX3L, DUSP23, DUSP3, DYNC1H1, DYNC1LI2, ECHDC1, ECHS1, ECM1, EEF1A1, EEF1G, EEF2, EFEMP1, EFNB1, EGFR, EGLN1, EHD1, EHD3, EHD4, EIF2S1, EIF2S3, EIF3A, EIF3C, EIF3I, EIF3L, EIF4A1, EIF4A2, EIF4B, EIF4G1, EIF4G2, EIF4H, EIF5, EIF5A, EIF5B, EIF6, ELOB, ELOC, EML2, ENAH, ENO1, ENO2, ENOPH1, ENOSF1, ENPEP, ENPP6, EPB41, EPB41L1, EPB41L3, EPHX1, EPN1, EPRS1, EPS15L1, EPS8, EPS8L2, ERBIN, ERC1, ERP44, ESD, ETF1, ETFB, EXOC3, EXOC4, EXOC5, EXOC8, EZR, F11, F11R, F2, FABP3, FABP5, FAM234A, FARSB, FASN, FAT1, FBN1, FBP1, FCGBP, FCGR1A, FERMT2, FGA, FGB, FGG, FH, FIS1, FKBP1A, FKBP4, FLII, FLNA, FLNB, FLNC, FLOT1, FLOT2, FN1, FN3K, FN3KRP, FOLH1, FREM2, FSCN1, FTH1, FTL, G6PD, GAA, GABARAPL2, GALC, GALK1, GALM, GANAB, GAPDH, GAPVD1, GART, GAS6, GATD1, GATM, GBA1, GBE1, GC, GCA, GCC2, GCLC, GCN1, GDA, GDI1, GDI2, GET3, GFAP, GFPT1, GFUS, GGACT, GGCT, GGH, GGT1, GIPC1, GJA1, GK, GLB1, GLG1, GLIPR2, GLO1, GLOD4, GLRX, GLRX3, GLTP, GLUL, GM2A, GMDS, GMFB, GMPPA, GMPPB, GMPR2, GNA11, GNA13, GNAI1, GNAI2, GNAI3, GNAO1, GNAQ, GNAS, GNAZ, GNB1, GNB2, GNB4, GNG10, GNG12, GNG2, GNG5, GNG7, GNS, GOLGA7, GOLGB1, GOT1, GOT2, GPATCH8, GPC1, GPD1, GPD1L, GPI, GPM6A, GPRC5B, GPT, GPX1, GPX3, GPX4, GRB2, GRHPR, GRN, GSN, GSPT1, GSR, GSS, GSTK1, GSTM3, GSTO1, GSTP1, GUSB, H1-0, H1-5, H2BC10, H3-7, H4C1, HADH, HADHA, HADHB, HAGH, HBA1, HBB, HCFC1, HDDC2, HDGFL2, HDHD2, HDLBP, HEBP1, HEBP2, HERC1, HERC2, HERC4, HEXA, HEXB, HGS, HGSNAT, HINT1, HINT3, HK1, HLA-A, HLA-B, HLA-DMB, HLA-DRA, HMOX1, HNMT, HNRNPA1, HNRNPA2B1, HNRNPC, HNRNPK, HNRNPM, HNRNPU, HOMER1, HP, HP1BP3, HPRT1, HPX, HRAS, HRG, HRNR, HSCB, HSDL2, HSP90AA1, HSP90AB1, HSP90B1, HSPA12A, HSPA1B, HSPA2, HSPA4, HSPA5, HSPA8, HSPA9, HSPB1, HSPD1, HSPG2, HSPH1, HTT, HUWE1, HYOU1, IARS1, ICAM1, IDH1, IDH2, IFT140, IGF2R, IGFALS, IGFBP2, IGFBP7, IGLL1, IGSF8, IL18, IL1RAP, ILK, IMMT, IMPA1, IPO5, IPO7, IQGAP1, IQGAP2, ISCU, ISLR, ISOC1, IST1, ITCH, ITFG1, ITGA1, ITGA2, ITGA3, ITGAV, ITGB1, ITGB3, ITGB4, ITGB5, ITGB8, ITIH1, ITIH2, ITIH4, ITM2B, ITPR2, IVD, JAK1, JCHAIN, JUP, KALRN, KCTD12, KIF21A, KIF2A, KIF3A, KIF3B, KIF5B, KIFAP3, KIRREL1, KLC1, KLC4, KLKB1, KNG1, KPNB1, KRAS, KRIT1, KRT1, KRT10, KRT14, KRT18, KRT19, KRT2, KRT5, KRT6A, KRT8, KRT9, KTN1, LACTB2, LAIR1, LAMA5, LAMC1, LAMP1, LAMP2, LAMTOR1, LAMTOR2, LAMTOR3, LAMTOR4, LAMTOR5, LANCL1, LANCL2, LAP3, LARP1, LARS1, LASP1, LBP, LDHA, LDHB, LGALS1, LGALS3, LGALS3BP, LGALS8, LGALS9, LHPP, LIMA1, LIN7C, LMAN1, LMAN2, LMBRD1, LMBRD2, LMNA, LMNB2, LNPEP, LPA, LRBA, LRG1, LRP1, LRP2, LRPPRC, LRRC47, LRRC57, LRSAM1, LSM14A, LSR, LTA4H, LTF, LYN, LYPLA1, LYPLA2, MACF1, MACROH2A1, MAL2, MAN1A1, MAN1C1, MAN2A1, MAN2A2, MAN2B1, MAN2C1, MAOB, MAP1A, MAP1B, MAP2, MAP2K1, MAP2K2, MAP4, MAPK1, MAPK14, MAPK7, MAPT, MARCKS, MARCKSL1, MARS1, MASP2, MAT2A, MAT2B, MBP, MCM3, MCTS1, MDH1, MDH2, MEGF8, MELTF, METTL13, MFGE8, MFN2, MFSD8, MGAM, MGAT1, MGRN1, MIA2, MICU2, MIEN1, MIF, MINDY1, MINK1, MLF2, MME, MOB1B, MOSPD2, MOXD1, MPDZ, MPHOSPH10, MPI, MPO, MPST, MRAS, MSN, MSRA, MTARC2, MTHFD1, MTM1, MTOR, MVB12A, MVB12B, MVK, MVP, MXRA8, MYCBP2, MYH10, MYH14, MYH7B, MYH9, MYL12A, MYL6, MYLK, MYO18A, MYO1B, MYO1C, MYO1D, MYO1E, MYO5A, MYO6, MYO9B, MYOF, NAGA, NAGK, NAGLU, NAMPT, NANS, NAP1L4, NAPA, NAPG, NAPRT, NARS1, NAXD, NCAM1, NCK1, NCK2, NCKAP1, NCSTN, NDRG1, NDRG2, NDUFA10, NDUFB10, NDUFS3, NECTIN2, NEDD4L, NEFH, NEFL, NEFM, NEK9, NEO1, NES, NEU1, NF2, NFASC, NFKB1, NHERF1, NHERF2, NIBAN2, NID1, NISCH, NIT2, NME1, NME2, NONO, NPC1, NPC2, NPEPPS, NPM1, NPNT, NQO2, NRAS, NRCAM, NSF, NSFL1C, NT5C, NT5DC1, NT5E, NUCB1, NUCLEOLIN, NUDC, NUDT4, NUDT5, NUMA1, NUP93, NUTF2, NXF1, OCRL, OLA1, OLFM4, OPLAH, OSBP, OSBPL9, OTUB1, OTUD7B, OXSR1, P2RX4, P4HB, PABPC1, PACS1, PACSIN2, PACSIN3, PAFAH1B1, PAFAH1B2, PAFAH1B3, PAG1, PAICS, PAK2, PAK4, PALM, PALS1, PAM, PARK7, PARP1, PARVA, PBDC1, PBLD, PCBP1, PCBP2, PCCB, PCDH1, PCDHGC3, PCLO, PCMT1, PCNT, PCOLCE, PCYOX1, PCYT2, PDCD6, PDCD6IP, PDE12, PDE8A, PDGFRB, PDIA3, PDIA4, PDLIM5, PDXK, PDXP, PEA15, PEBP1, PEF1, PEPD, PFDN6, PFKL, PFKM, PFKP, PFN1, PFN2, PGAM1, PGD, PGK1, PGLS, PGLYRP1, PGLYRP2, PGM1, PGM2, PGM2L1, PGP, PHB1, PHGDH, PHPT1, PHYHD1, PI4KA, PICALM, PIGR, PITPNA, PITPNB, PKD2, PKLR, PKM, PKN2, PLAA, PLBD2, PLCB3, PLCD1, PLCG2, PLCL1, PLD3, PLEC, PLEKHA1, PLG, PLIN2, PLIN3, PLLP, PLOD3, PLPBP, PLPP1, PLPP3, PLS3, PLSCR1, PLSCR4, PLXDC2, PLXNB2, PMM2, PMP2, PMVK, PNP, PNPLA8, PODXL, POGLUT1, POLR2A, PPA1, PPA2, PPCS, PPIA, PPIB, PPIC, PPIL1, PPL, PPM1A, PPP1CA, PPP1CB, PPP1R12A, PPP1R21, PPP1R7, PPP2R1A, PPP2R2A, PPP2R5E, PPP3CA, PPT1, PRCP, PRDX1, PRDX2, PRDX5, PRDX6, PREP, PRKAA1, PRKAG1, PRKAR1A, PRKAR2A, PRKCA, PRKCD, PRKCE, PRKCI, PRKDC, PRNP, PROM1, PROZ, PRPF8, PRRC2C, PRSS1, PRSS23, PRXL2B, PSAP, PSAT1, PSMA1, PSMA2, PSMA3, PSMA4, PSMA5, PSMA6, PSMA7, PSMB1, PSMB5, PSMB7, PSMC2, PSMC3, PSMC4, PSMC5, PSMC6, PSMD1, PSMD10, PSMD11, PSMD12, PSMD14, PSMD2, PSMD3, PSMD5, PSMD9, PSME1, PSME2, PSMF1, PTER, PTGDS, PTGR1, PTGR2, PTMA, PTP4A2, PTPA, PTPN11, PTPN13, PTPN23, PTPN6, PTPRA, PTPRJ, PTPRO, PTPRS, PTTG1IP, PVR, PYCR3, PYGB, PYGL, QARS1, QDPR, QPCT, QPRT, QSOX1, RAB10, RAB11FIP5, RAB12, RAB13, RAB14, RAB1A, RAB1B, RAB21, RAB22A, RAB23, RAB27A, RAB27B, RAB29, RAB2A, RAB32, RAB34, RAB35, RAB3D, RAB3GAP1, RAB5A, RAB5B, RAB5C, RAB6A, RAB7A, RAB8A, RAB8B, RAB9A, RABGAP1, RABGGTA, RAC1, RACK1, RAD23B, RALA, RALB, RALGAPA2, RAN, RANBP2, RAP1A, RAP1B, RAP1GAP, RAP1GDS1, RAP2B, RARS1, RASAL1, RBP4, RCN1, RDX, RENBP, RHEB, RHOA, RHOB, RHOC, RHOG, RHPN2, RIDA, RIPOR1, RMDN3, RNASE2, RNASET2, RNF213, RNF214, RNH1, RNPEP, RO60, RP2, RPL10, RPL11, RPL13, RPL13A, RPL18, RPL18A, RPL26, RPL28, RPL29, RPL3, RPL30, RPL4, RPL5, RPL6, RPL7, RPL7A, RPL9, RPLP0, RPN1, RPN2, RPS10, RPS11, RPS13, RPS14, RPS15A, RPS16, RPS18, RPS19, RPS2, RPS20, RPS23, RPS27A, RPS3, RPS3A, RPS5, RPS6, RPS6KA1, RPS7, RPS8, RPS9, RRAS, RRAS2, RRBP1, RSRC2, RTCA, RTCB, RTKN, RTN1, RTN4, RTN4RL2, RUVBL1, RUVBL2, S100A10, S100A11, S100A13, S100A16, S100A4, S100A6, S100A8, S100A9, S100P, SAFB, SAFB2, SAMM50, SARS1, SBDS, SCAMP1, SCAMP2, SCAMP3, SCARB2, SCFD1, SCIN, SCPEP1, SCRN1, SDC4, SDCBP, SDHA, SDHB, SDSL, SEC14L2, SEC24C, SEC31A, SELENBP1, SEMA5A, SEPTIN11, SEPTIN2, SEPTIN8, SEPTIN9, SERBP1, SERINC1, SERPINA1, SERPINA3, SERPINA4, SERPINA5, SERPINA6, SERPINA7, SERPINB1, SERPINB6, SERPINC1, SERPIND1, SERPINF1, SERPINF2, SERPING1, SF3B2, SFPQ, SGSH, SH3BGRL, SH3BP4, SH3GL2, SH3GLB2, SH3KBP1, SH3PXD2A, SHANK2, SHMT1, SHPK, SHTN1, SIAE, SIRPA, SKIC2, SKIC3, SKP1, SLC12A2, SLC15A2, SLC17A5, SLC1A5, SLC25A3, SLC25A5, SLC25A6, SLC2A13, SLC2A5, SLC30A1, SLC35F6, SLC39A1, SLC3A2, SLC44A1, SLC44A2, SLC46A1, SLC49A4, SLC4A1, SLC4A4, SLC6A6, SLC7A8, SLCO4C1, SLK, SMAD2, SMAD5, SMARCC2, SMC1A, SMC3, SMG1, SMIM1, SMPD1, SMS, SNAP23, SNAP29, SNCG, SND1, SNF8, SNX1, SNX12, SNX17, SNX18, SNX2, SNX27, SNX3, SNX9, SOD1, SOD2, SOD3, SORD, SORL1, SORT1, SPAG1, SPAG9, SPART, SPAST, SPINT2, SPNS1, SPP1, SPTA1, SPTAN1, SPTB, SPTBN1, SPTBN2, SQSTM1, SRC, SRGAP3, SRI, SRRM2, SRRT, SSH3, ST13, STAG2, STAMBP, STARD10, STIP1, STK10, STK24, STK39, STOM, STUB1, STX12, STX2, STX3, STX7, STXBP1, STXBP2, STXBP3, STXBP5, STXBP6, SUGT1, SULT1A1, SUSD2, SVIP, SYK, SYNE1, SYNE2, SYPL1, SYT7, SYTL2, TAGLN2, TALDO1, TAOK1, TAOK2, TAOK3, TARS1, TBC1D10A, TBC1D10B, TBCA, TBCD, TBCE, TBCK, TCP1, TF, TFG, TFRC, TGM2, TGOLN2, THBS1, THOC2, THRAP3, THY1, TIPIN, TIPRL, TJP1, TJP2, TKFC, TKT, TLN1, TLR3, TMA7, TMBIM1, TMED10, TMEM106B, TMEM109, TMEM175, TMEM176B, TMEM192, TMEM256, TMEM63A, TMSB10, TMSB4X, TMT1A, TMT1B, TNC, TNFAIP2, TNPO1, TOLLIP, TOM1, TOM1L1, TOM1L2, TOR1AIP1, TP53I3, TPI1, TPM3, TPM4, TPMT, TPP1, TPP2, TPR, TRHDE, TRIM28, TRIM47, TRIOBP, TRMT2B, TRPM2, TRRAP, TSC1, TSG101, TSPAN2, TSPAN3, TSPAN6, TSPAN8, TSTD1, TTC38, TTLL12, TTN, TTR, TTYH3, TUBA4A, TUBB4B, TUFM, TWF1, TWF2, TXN, TXNDC17, TXNL1, TXNRD1, TYMP, TYRO3, UACA, UAP1L1, UBA1, UBA6, UBE2K, UBE2M, UBE2N, UBE2V1, UBL3, UBL5, UBR4, UBTD2, UBTF, UCHL1, UCHL3, UEVLD, UFM1, UGDH, UGP2, ULK3, UMPS, UNC45A, UPF1, UQCRC2, USP14, USP15, USP5, USP9X, VAC14, VAMP2, VAMP7, VAMP8, VANGL2, VAPA, VARS1, VASN, VASP, VAT1, VBP1, VCL, VCP, VDAC1, VDAC2, VDAC3, VIM, VIRMA, VNN1, VPS13C, VPS16, VPS18, VPS25, VPS26A, VPS28, VPS29, VPS33A, VPS35, VPS35L, VPS36, VPS37B, VPS4A, VPS4B, VPS9D1, VTA1, VTI1B, VTN, VWA5A, VWF, WAPL, WARS1, WASF2, WASHC5, WASL, WBP2, WDFY1, WDR1, WDR48, WDR91, WIPF2, XPNPEP1, XPO7, XRCC5, XRCC6, YARS1, YES1, YKT6, YWHAB, YWHAE, YWHAG, YWHAH, YWHAQ, YWHAZ, ZC3H13, ZC3HAV1, ZFYVE19
Column: 41416_2023_2548_MOESM2_ESM.xlsx-Supplementary_Table_3-Unnamed_2

Paper: PMC10912426 (part 1 of 2)
